Gene lists read by software from the paper's tables and supplementary files (Rummagene). Names were converted to human gene symbols, whatever the organism studied; row order is not kept.

Genes (14): NRG1, PPM1A, MAPK8, TLR2, WRN, TERT, RNF31, PTPN2, RNF135, TBK1, UBD, TICAM1, ATM, MAVS
Column: 13027_2024_Article_606.nxml-Table_1-Cellular_protein_pathway

Paper: PMC11351854
